Paper: PMC12520556
Source: Rummagene, which extracts columns of genes from supplementary tables. Genes are given as human symbols even where the study used another organism, and not in the table's order.

Column: ADVS-12-e02139-s001.docx-2-Gene
Genes (9): HSD11B1, FDX1, STEAP4, ATP7B, LIAS, SLC31A1, DLAT, APOC1, FOXO1

Column: ADVS-12-e02139-s001.docx-7-Unnamed_1
Genes (6): LIAS, FOXO1, DLAT, FDX1, SLC31A1, STEAP4
